Paper: PMC12504803
Source: Rummagene, which extracts columns of genes from supplementary tables. Genes are given as human symbols even where the study used another organism, and not in the table's order.

Column: CNR2-8-e70360.nxml-TABLE_2-Hub_gene; CNR2-8-e70360.nxml-TABLE_3-Hub_gene; CNR2-8-e70360.nxml-TABLE_4-Hub_gene
Genes (10): ADIPOQ IL6 INS IRS1 LEP PPARA PPARG PPARGC1A SLC2A4 TNF
